Paper: PMC7746389
Gene lists read by software from the paper's tables and supplementary files (Rummagene). Names were converted to human gene symbols, whatever the organism studied; row order is not kept.

Column: aging-12-103949-s003..csv--Supplementary_Table_2_Methylation-driven_genes_among_the_DEGs
Caption: 45 normal samples within the RNA-seq data and the matched DNA methylation chip data. (**Supplementary Table 2**)
Genes (169): GPR143 BRINP3 KRTAP5-4 REP15 CCDC169 RIPPLY3 RIC3 SYNE4 RASSF10 SOX1 PGC GHR PTF1A KRT40 AQP5 TWIST1 TGFBI EPHA7 PPP1R14A VSIG2 PHGDH HCAR1 CT83 DMRTA1 SUSD5 ZNF135 MIA FOXG1 UCN3 DSC3 CKMT2 MAGEA4 CLDN1 FZD10 SLC5A6 CALCA SLCO4C1 SRPX2 ACTL10 POU4F1 ZNF677 AZGP1 RSPO4 ZNF471 CEL PCP4L1 ANO5 NMU PIGR PAH CILP2 TGIF2 ZNF556 APOA2 CYP24A1 FADS6 TMPRSS5 REG4 SLC35D3 SLC3A1 TMEM171 EDNRA PLA2G3 AKR1E2 NPY1R CSAG1 H2AC25 LRFN5 PRDM13 CMBL TNNC2 CYP2B6 NOVA1 PCDH10 FAM181B LAPTM4B KLRG2 CWH43 CLDN10 KRT20 LY6E NEFH SLC51B DKK1 INA TCN1 ANKRD18B IZUMO2 EPHX4 SLC30A2 LGALS2 BEX4 CHST4 TRIM29 HHLA2 WDR17 SNCA CTAG2 AXIN2 TMEM37 MT1E PTPRO GALNT16 SACK1C NT5DC4 CES3 SLC14A1 CGREF1 SOX14 HABP2 SPDYC TRIM58 ARL4D NAT2 DLX6 FGF20 LY6G6D RBP1 MEP1A FOXQ1 AREG ALX1 PCDH20 MIOX SMOC1 FABP1 TBX18 SP5 MAGEB2 DAW1 KHDRBS2 MAGEA1 MYBL2 NEUROG2 ELF5 CPNE8 EVA1A EPHX3 IFITM1 KLHL34 GREB1L SLC22A31 ZNF280A GNG4 KCNA3 RHCG PF4 BHLHA9 DNAH14 BMP3 B3GNT7 NXPH3 VENTX PPBP PABPC5 CIDEB ABCB1 TBX20 MSX2 NAP1L2 WIF1 HYDIN ARL14 HBQ1 TMEM220 CACNG4 VSTM2B SPAG17 GFRA3
